Source: Rummagene, which extracts columns of genes from supplementary tables. Genes are given as human symbols even where the study used another organism, and not in the table's order.

Genes (22): RMC1, ISL2, ATXN2L, NRBP1, MLXIPL, KLB, SLC39A13, TTC12, ADH1C, SERPINA1, CRHR1, HTT, ACSS3, FUT2, MTTP, ADH1A, ANKK1, PPP4C, SLC39A8, UGDH, WDR19, SPATA31H1
Column: 41467_2024_Article_50132.nxml-Table_1-SYMBOL

Genes (12): KDM5B, HECTD4, ATP1A2, GIGYF1, LGI2, ADH5, ADH1C, SNX17, ANKRD12, APC2, ADH1A, CTNNA2
Column: 41467_2024_Article_50132.nxml-Table_2-Region; 41467_2024_50132_MOESM4_ESM.xlsx-Supplementary_Data_9-Region; 41467_2024_50132_MOESM4_ESM.xlsx-Supplementary_Data_11-Region; 41467_2024_50132_MOESM4_ESM.xlsx-Supplementary_Data_12-Region; 41467_2024_50132_MOESM4_ESM.xlsx-Supplementary_Data_14-Region; and 2 more

Genes (24): HTT, ABHD1, CRHR1, SPATA31H1, WDR19, SLC39A8, ANKK1, MTTP, SLC39A13, MLXIPL, KLB, SERPINA1, ATXN2L, PREB, UGDH, ISL2, FUT2, PPP4C, ACSS3, TTC12, ADH1A, NRBP1, RMC1, ADH1C
Column: 41467_2024_50132_MOESM4_ESM.xlsx-Supplementary_Data_3-SYMBOL

Genes (6): PSMC3, ADH1C, SLC39A8, SLC39A13, PAXIP1, SYT14
Column: 41467_2024_50132_MOESM4_ESM.xlsx-Supplementary_Data_8-SYMBOL

Genes (7): ADH5, GIGYF1, APC2, ANKRD12, SNX17, ADH1C, ADH1A
Column: 41467_2024_50132_MOESM4_ESM.xlsx-Supplementary_Data_15-Region

Genes (174): TPCN1, SECISBP2L, BAD, CSTF3, HIPK3, IRF4, GNPDA2, SLC3A1, CNTNAP5, SOX1, SLC39A8, PENK, ACVR2A, ZIC1, GCKR, ALKAL2, PARN, ABCG8, STAT6, ZIC4, ZNF618, WDR82, SORL1, TRIB1, ACACA, ALG10B, PPP1R3B, OR51E2, EHBP1, VPS37D, ADH6, KLB, ZFHX3, TOPAZ1, ZFAT, NTM, PDE4B, HS3ST2, TNFSF12, ATP2A2, MGAM, ARID4A, IRS1, GALK2, RHCG, C4orf33, ECE2, RASGRF2, ATXN1, VRK2, DNAH2, NEDD1, LRRC4C, CACNA2D3, RBX1, DIO3, CUX2, MAD1L1, HTT, CAB39L, BLID, LINGO2, ZNF608, ETNK1, TENM3, DENND1A, MAPK6, CXXC4, NR3C2, KCNC1, ZFAND2A, ADGRB3, PPP3R1, SETBP1, WSCD2, ISL1, GFRAL, AGBL1, TCAIM, TINAG, C2CD2, TNRC6A, FAIM2, CALU, MSANTD1, IZUMO3, SEMA3G, DIAPH3, LRPPRC, FTO, CHRNA7, ZNF516, SIX3, KIRREL3, ARID5B, NR2F1, SLC4A8, SERGEF, AJAP1, ARHGAP39, ZSWIM6, FIBCD1, CAPN12, TNFSF13, GPR137, DLGAP2, ACTN1, CPNE4, BARHL2, TAS2R38, FUT2, SLC39A13, ZNF326, FHIT, ACTR1B, NPAS3, IGF2BP1, SOX5, DPP6, TMX2, LARGE1, ZNF521, FARP1, COBLL1, ASPSCR1, CACNA1E, SPHKAP, DOCK1, LMX1A, GRM5, CADM2, VWC2L, LRRC4, SLC14A2, ZSWIM2, OLIG1, SERPINA1, KIF26A, POU6F2, CADPS, RAB29, ROBO2, PCDH17, DCLK2, TET3, ADH1B, RBMS3, MLXIPL, DRD2, XKR4, BUD13, MEF2C, SLC45A4, FBXL19, SLF2, ANKRD11, THSD7B, DCLK1, SLC16A10, FAM227B, ADH1C, DDX31, RALGPS1, GRIP1, UNC5B, CTF1, ADH4, MAST4, SND1, MLF2, PLCB3, YTHDF3, ATP2A3, RUNX1T1
Column: 41467_2024_50132_MOESM4_ESM.xlsx-Supplementary_Data_17-Region

Genes (10): RASA2, NF1, FCGRT, GIGYF1, HBB, SUPT5H, MED17, ALB, TFRC, KLF1
Column: 41467_2024_50132_MOESM4_ESM.xlsx-Supplementary_Data_20-Gene

Genes (24): MLXIPL, DCAF4, MAPT, PPP4C, ADH1C, SLC39A13, FUT2, WDR19, MTTP, SPATA31H1, RMC1, STX1B, SLC39A8, HTT, AGBL1, SERPINA1, ATXN2L, ANKK1, KLB, ACSS3, UGDH, NRBP1, ISL2, CIT
Column: 41467_2024_50132_MOESM4_ESM.xlsx-Supplementary_Data_26-Gene

Genes (22): APBA1, GUCY1B1, ADH1C, ZNF219, FPR1, ANKRD12, ATP1A2, ABCB11, GNAS, PLXNA2, GIGYF1, NEURL4, ADH1A, HECTD4, PRR4, CRAT, MTOR, APC2, NRXN1, CTNNA2, KDM5B, MIB1
Column: 41467_2024_50132_MOESM4_ESM.xlsx-Supplementary_Data_27-Region

Paper: PMC11233704
